Paper: PMC5546512
Source: Rummagene, which extracts columns of genes from supplementary tables. Genes are given as human symbols even where the study used another organism, and not in the table's order.

Column: oncotarget-08-44705-s002.xlsx-supplementary_table1-Unnamed_2
Caption: of 685 genes are significantly regulated by their enhancer methylation (with p-value < 0.05) (**Supplementary Table 1**)
Genes (1399): AAGAB, AANAT, ABCA1, ABCA2, ABCC1, ABCG1, ABHD2, ACAP3, ACBD3, ACE, ACSF3, ACTB, ACTG1, ACTN4, ACVR1, ADAM15, ADAMTSL4, ADCY9, ADNP, ADORA3, ADRA2C, ADRM1, AEN, AGR2, AGR3, AGRN, AHDC1, AHNAK, AHNAK2, AIMP2, AJM1, AKIRIN2, ALDH3A1, ALDH3A2, ALS2CL, AMOTL2, AMZ1, ANAPC13, ANKRA2, ANKRD11, ANKRD13C, ANKRD2, ANKRD34A, ANKRD39, ANKRD50, ANKZF1, ANP32A, ANP32E, ANXA2, ANXA9, APH1A, APPBP2, APRT, ARAP1, ARF6, ARHGAP4, ARHGEF10L, ARID1A, ARID1B, ARID5B, ARIH1, ARL2, ARPP19, ARRB1, ARSG, ASB1, ASB13, ASCL2, ATF1, ATF7IP, ATG10, ATG9A, ATIC, ATP1A1, ATP1B1, ATP2A3, ATP5MC1, ATPAF2, ATXN3L, ATXN7, AURKAIP1, AZIN1, B3GALNT1, B3GALT6, BABAM2, BAD, BAHCC1, BAIAP2, BARX1, BATF, BCAS1, BCAS3, BCAS4, BCL2L1, BCL6, BCL7A, BCL7C, BCL9, BCL9L, BCOR, BEGAIN, BEST4, BHLHE23, BHLHE40, BICRA, BLVRB, BMI1, BMP7, BNIP3, BNIP3L, BOD1, BOLA3, BRI3BP, BRIP1, BRMS1L, BRPF3, BSDC1, BTBD19, BTG2, BZW1, C11orf24, C17orf58, C19orf53, C19orf73, C1QTNF12, C1QTNF6, C1orf105, C1orf159, C1orf162, C1orf21, C1orf210, C21orf58, C2CD2, C2orf42, C3orf18, C8G, C9orf50, CAB39, CABP4, CACNB3, CALM1, CALM2, CALML5, CALML6, CALR, CAPG, CAPN1, CAPN2, CAPNS1, CASKIN2, CASQ2, CAV1, CAVIN2, CBFA2T3, CBX2, CBX4, CBX8, CCDC12, CCDC40, CCDC47, CCDC57, CCDC83, CCDC85C, CCDC88C, CCDC9, CCDC9B, CCND1, CCNE2, CD47, CD58, CD7, CD9, CDC20, CDC25A, CDH15, CDH18, CDH3, CDKL3, CDR2L, CDT1, CDYL2, CEBPA, CEBPB, CELSR1, CELSR2, CEP350, CEP63, CEP70, CETN2, CFAP418, CGN, CHAC1, CHAF1A, CHCHD5, CHD3, CHD6, CHD7, CHD8, CHEK2, CHLSN, CHML, CHMP6, CHPF, CHST15, CHSY1, CIBAR2, CIITA, CIMIP5, CIRBP, CITED2, CITED4, CKS2, CLBA1, CLCN6, CLCN7, CLDN15, CLDN3, CLDN4, CLDN6, CLDN9, CLIC3, CLIC4, CLINT1, CLK1, CLMB, CLN8, CLPX, CLTC, CMIP, CNNM3, CNOT8, COG2, COG4, COG5, COL18A1, COL2A1, COL5A2, COL9A3, COMTD1, COPS5, COQ4, CORO1B, COX4I1, COX7A2L, CPA1, CPT1A, CRABP2, CRAT, CREB3, CREB3L1, CREB3L2, CRELD1, CSAD, CSNK1A1, CSNK1D, CSPP1, CSRNP1, CSRP1, CSTB, CTBP2, CTF1, CTNNA1, CTNND1, CTSB, CTSD, CUEDC1, CUX1, CXXC5, CYB561, CYB5D2, CYP1B1, CYRIB, DAAM1, DAG1, DBP, DCAF6, DCTPP1, DCUN1D2, DDIT4, DDR1, DDX42, DDX54, DDX6, DENND3, DENND4A, DENND4B, DEPP1, DGKD, DHPS, DHX8, DIXDC1, DKK1, DLC1, DLG5, DLL1, DLX1, DLX3, DNAJB1, DNAJB2, DNAJB6, DNAJC17, DNASE1L1, DNASE2, DOK7, DPP8, DSP, DUS4L, DUSP12, DUSP4, DUSP6, DUSP8, DYNC1H1, DYNLL1, DYNLL2, DYNLT4, DYRK1A, ECE1, EDN1, EDN2, EEF1A1, EEF1D, EEF2, EEIG1, EGR3, EHBP1L1, EIF2AK3, EIF2B2, EIF2B3, EIF4A2, EIF4A3, EIF4B, EIF4G2, EIF5, ELAPOR1, ELF1, ELF2, ELF3, ELK3, ELMOD3, ELOB, ELOVL1, ELP2, EML2, EMP2, ENSA, EP300, EP400, EPB41L5, EPHA2, EPHB3, EPHX1, EPHX3, EPPK1, ERBB2, ERGIC1, ERH, ERLIN2, ERN1, ERRFI1, ESAM, ESPN, ESR1, ESRP2, ESRRA, ESYT2, ETV6, EVL, EZH2, FAM120A, FAM120AOS, FAM120B, FAM161A, FAM3A, FAM47E, FAM50A, FAM9C, FASN, FAU, FBRS, FBXL18, FBXL19, FBXL5, FBXO31, FBXO46, FBXW5, FCHSD2, FCRLA, FCRLB, FCSK, FEM1B, FGF21, FKBP2, FLNA, FLOT1, FLYWCH1, FLYWCH2, FN1, FNBP1, FOS, FOSB, FOSL2, FOXA1, FOXC2, FOXJ2, FOXK1, FOXN1, FOXO3, FRMD6, FRMD8, FSCN1, FTH1, FTSJ3, FURIN, FUS, FUT1, FUT6, FUT7, FUT8, FXYD4, G6PD, GADD45A, GADD45B, GALNS, GASK1B, GATA2, GATA3, GCLC, GCSH, GDF15, GDI1, GET3, GET4, GFUS, GGCX, GJA3, GLB1L, GLDC, GLRX, GMPS, GNA12, GNA14, GNAI2, GNB1, GNB1L, GNL1, GNS, GOLGA1, GOLPH3, GOLT1A, GPD2, GPI, GPR108, GPR137, GPR152, GPR37L1, GPX4, GRB7, GREB1, GRHL1, GRHL2, GRK6, GRPEL2, GSDMD, GSK3B, GTF2A1, GTF2I, GTSE1, H1-1, H1-10, H2AC12, H2AC20, H2AC21, H2AX, H2BC12, H2BC21, H3-3A, H3-3B, H3C1, H4C1, HAUS8, HCFC1, HCFC1R1, HDAC11, HDGF, HEATR6, HECTD3, HEMK1, HES1, HES4, HES5, HEXA, HGFAC, HIF1A, HINT2, HIVEP1, HK1, HLA-E, HM13, HMGB1, HMGCS2, HMGN2, HNRNPA3, HNRNPAB, HNRNPF, HNRNPL, HOMER1, HOOK2, HOXC10, HP1BP3, HPCAL1, HPD, HPS3, HRC, HSCB, HSDL1, HSPA1B, HSPA2, HSPA5, HUWE1, HYAL2, ICOSLG, ID2, ID3, IDH2, IER2, IER3, IER5L, IGDCC3, IGDCC4, IGF1R, IGFBP4, IGFBP5, IKBKG, IKZF2, IL1RAP, IL1RN, IL20, IL4R, IL6R, INHA, INHBB, INPP5A, INPPL1, INS, INS-IGF2, INTS6, INTS8, IPO7, IQCH, IQGAP3, IQSEC1, IRAG1, IRF1, IRF2, IRF2BP2, IRX2, IRX4, ISG15, ISG20L2, JMJD1C, JRK, JUN, JUNB, JUND, KANK2, KAZALD1, KCNK4, KCTD10, KCTD15, KCTD17, KCTD21, KDM4B, KDM4C, KDM6B, KIAA0232, KIAA0319L, KIAA1549, KIAA1671, KICS2, KIF3C, KIFC1, KLC1, KLF1, KLF10, KLF11, KLF4, KLF6, KLF9, KLHL17, KLHL36, KPNA2, KRCC1, KREMEN2, KRT15, KRT18, KRT19, KRT8, KRT80, KRTAP5-6, KYNU, LAGE3, LARP1, LATS2, LCN12, LCNL1, LDHD, LHX4, LIAS, LIN7B, LITAF, LIX1L, LLGL2, LMAN1L, LMNA, LRATD2, LRIG3, LRP11, LRP3, LRP5, LRRC10B, LRRC40, LRTOMT, LSM10, LSM4, LTA4H, LTBR, LXN, LY6D, LY6E, LY6H, LYNX1, LYPD6B, LZTS2, MACIR, MAFK, MAGED2, MAGEF1, MAMDC4, MAML3, MAN1A2, MAN1B1, MAP1LC3B, MAP2K2, MAP3K11, MAP3K14, MAP3K3, MAPK9, MAPKAPK2, MARF1, MAST1, MAST4, MAT2A, MATN4, MAZ, MBTPS1, MCFD2, MCL1, MDM4, MEF2D, MESP2, METRNL, MEX3A, MFSD11, MGLL, MGRN1, MICALL2, MIDN, MIF, MLPH, MLST8, MLYCD, MMS19, MORC3, MPHOSPH6, MPL, MPND, MPST, MRC2, MREG, MRI1, MRPL23, MRPL33, MRPL36, MRPL49, MRPL52, MRPS10, MRPS27, MRTFA, MSI2, MSMP, MTFMT, MTHFR, MTMR12, MTMR4, MTSS2, MUC5B, MVD, MXD1, MXD3, MYADM, MYBL1, MYBL2, MYC, MYG1, MYH9, MYLK, MYO15B, MYO5A, MYO5C, MYO9B, N4BP3, NAA15, NAA25, NACC1, NADK, NADSYN1, NAIF1, NANOS3, NAPA, NARF, NAV1, NBEAL2, NBPF1, NBPF10, NBPF15, NBR1, NCDN, NCOR2, NDE1, NDRG1, NDUFA11, NDUFC1, NDUFS6, NECAP1, NET1, NEURL1B, NFE2L2, NFIB, NHERF1, NHP2, NINJ2, NIPBL, NMD3, NOC2L, NOD2, NOTCH3, NPDC1, NPTX1, NQO1, NR1D1, NR2F2, NR4A2, NR6A1, NRARP, NRBP2, NRGN, NSDHL, NSMCE1, NSMCE4A, NT5C2, NT5DC3, NTN1, NTSR1, NUAK1, NUCLEOLIN, NUDT16L1, NUMA1, NXNL2, OBSL1, OGFR, OLFML2A, OLFML3, OPN3, OSGIN1, OSGIN2, PABPC1, PABPN1L, PAK2, PANK4, PAQR7, PARD6B, PARK7, PARP1, PARP16, PAWR, PAX9, PAXX, PCBP1, PCBP2, PCDH10, PCDHA11, PCDHA12, PCDHA13, PCDHA8, PCDHAC1, PCDHB2, PCNT, PCYOX1, PCYOX1L, PDCD4, PDCD7, PDGFA, PDIA4, PDIK1L, PDLIM1, PDLIM7, PDS5B, PDXK, PDZD7, PER1, PEX11B, PFDN4, PFDN5, PFKL, PFKP, PFN3, PGAP3, PGM2L1, PGP, PGS1, PHC2, PHF2, PHF21A, PHF8, PHKG2, PHLDA1, PHLDA3, PHPT1, PIAS3, PIGV, PIK3C2B, PIK3R1, PIK3R2, PIK3R3, PIM3, PLA2G15, PLA2G1B, PLCB3, PLEC, PLEKHA6, PLEKHF2, PLEKHG5, PLEKHG6, PLK3, PLOD2, PLOD3, PLXNA3, PLXNB1, PMEPA1, PMS2, PNKD, PNPO, POFUT2, POGZ, POLR2A, POLR2E, POLR3E, POLR3GL, POMGNT1, POR, PPARGC1B, PPCDC, PPFIA3, PPFIBP2, PPM1D, PPM1E, PPP1R13B, PPP1R14B, PPP1R15B, PPP2R5C, PRDM11, PRDM15, PRDX5, PRKAG1, PRKAG2, PRKAR1A, PRKCG, PRKCH, PRLH, PRMT2IP, PRMT7, PRP4K, PRPF6, PRR11, PRR13, PRR14, PRR3, PRR7, PRRT3, PRSS22, PRSS8, PRX, PSCA, PSD4, PSMA5, PSMC5, PSMD6, PSMD9, PSMG3, PSRC1, PTCD2, PTHLH, PTK2, PTMA, PTPRCAP, PTPRJ, PTPRK, PTTG1IP, PUF60, PUM1, PUS1, PUSL1, PWWP2B, PXN, QPCTL, QSOX1, QTGAL, RAB10, RAB11A, RAB17, RAB20, RAB2B, RAB31, RAB3A, RAB43, RAB6A, RAB7A, RAD23A, RAD51C, RAI1, RALGDS, RANBP3, RANBP9, RAP1B, RAP2B, RARA, RARG, RASA2, RASA3, RASL11B, RASSF1, RASSF3, RASSF5, RBKS, RBM8A, RBMX, RBPJL, RBX1, RCOR1, REEP3, REM2, REPS1, RET, RETREG2, RETSAT, REV3L, RFC3, RFESD, RGS9, RHEBL1, RHOB, RHOBTB3, RHOD, RHOF, RHPN1, RIPK2, RMND1, RND2, RNF19A, RNF208, RNF213, RNF32, RNF43, RNF6, RNFT1, RNPEP, RORC, RPIA, RPL10, RPL18, RPL27A, RPL9, RPN1, RPS21, RPS24, RPS25, RPS3, RPS6KA1, RPS6KB1, RPS8, RRP1, RRS1, RTBDN, RTL10, RXRA, S100A10, S100A11, SACK1H, SAMD10, SCAI, SCARB2, SCNN1A, SCOC, SCRIB, SCUBE2, SCYL3, SDC4, SDF4, SEC14L1, SEMA3B, SEMA3F, SEMA4B, SEMA4C, SEPHS2, SEPTIN4, SERPINA5, SERTAD1, SERTAD2, SERTAD3, SESN1, SETD1B, SF3B3, SF3B4, SFXN3, SGK3, SH2D3A, SH2D6, SH3BP4, SH3GL1, SHISA5, SHROOM2, SIAH2, SIDT1, SIK1, SIL1, SIRT4, SIVA1, SIX4, SIX5, SKA2, SLC10A3, SLC11A2, SLC16A11, SLC16A3, SLC16A6, SLC19A1, SLC20A1, SLC22A15, SLC22A5, SLC25A24, SLC25A25, SLC25A29, SLC25A38, SLC25A45, SLC27A4, SLC29A3, SLC2A1, SLC33A1, SLC34A1, SLC38A1, SLC38A10, SLC38A2, SLC39A10, SLC39A6, SLC39A9, SLC47A2, SLC4A3, SLC4A7, SLC5A6, SLC75A1, SLC7A5, SLC7A6OS, SLC9A2, SLC9A4, SLC9D1, SLCO3A1, SLURP1, SMAD3, SMAD6, SMARCD2, SMYD2, SNAI3, SNAPC1, SNF8, SNRNP70, SNRPD2, SNX24, SOCS1, SOCS3, SOCS7, SORCS2, SORL1, SORT1, SOX13, SOX2, SOX4, SP2, SPAG6, SPAG8, SPATA13, SPC24, SPG21, SPG7, SPHK2, SPIRE1, SPIRE2, SPNS2, SPRED2, SPRY1, SPSB1, SPTBN4, SRCAP, SREBF1, SRRM2, SSBP2, SSBP3, ST3GAL1, ST3GAL2, ST3GAL4, ST3GAL5, ST6GALNAC2, ST8SIA6, STAG1, STARD13, STARD5, STARD7, STAT1, STBD1, STC2, STIP1, STK16, STK38L, STK40, STX10, STX6, STXBP3, SULT2B1, SUMO3, SUN1, SUPT4H1, SUV39H1, SVIL, SWAP70, SYF2, SYNGR2, SYPL1, SYT3, SYT7, SYT8, TAB2, TACC2, TACO1, TAF13, TAF1B, TAF1C, TANK, TARS2, TBC1D16, TBC1D9, TBKBP1, TBL1XR1, TBX2, TC2N, TCF12, TCF25, TCHHL1, TEAD1, TECR, TELO2, TENT5C, TESK2, TET3, TEX14, TFAP4, TFF1, TFF3, TGFB3, TGIF1, TGOLN2, TH, THBS1, THEM4, THNSL2, THOC6, THOC7, TIA1, TIGD5, TIMCC, TIMP2, TJP1, TLE2, TLE5, TLN1, TM4SF1, TM4SF4, TM7SF2, TMC6, TMC8, TMCC1, TMED10, TMEM106A, TMEM107, TMEM120B, TMEM134, TMEM167B, TMEM18, TMEM187, TMEM198, TMEM216, TMEM41B, TMEM52, TMEM64, TMEM65, TMEM8B, TMPRSS6, TNFAIP2, TNFRSF12A, TNFRSF18, TNFRSF1A, TNFRSF25, TNIP2, TNNT2, TNPO2, TNRC18, TOB1, TOP2A, TOR1AIP2, TOR3A, TOX4, TP53I11, TP53INP1, TPCN1, TPD52L2, TPM1, TPM4, TPPP3, TPRN, TRAF7, TRAFD1, TRAPPC2L, TRAPPC4, TRERF1, TRIB1, TRIL, TRIM29, TRIM37, TRIM38, TRIM55, TRIM62, TRIO, TRIP10, TRIR, TRMT1, TRMT112, TRPM4, TRPS1, TRUB2, TSC22D1, TSEN54, TSPAN1, TSPAN15, TST, TTC19, TTC39A, TTC7A, TTC9, TUBA1B, TUBA1C, TUBA4A, TUBA4B, TUBB3, TUBD1, TUFT1, TXNIP, UBC, UBE2B, UBE2J2, UBE2O, UBE2Z, UBE3B, UBL3, UBL4A, UBR5, UBTD1, UGDH, ULK1, UNKL, UPK2, UQCC4, UQCRC2, UROD, USP32, USP36, USP42, USP46, UTP15, VANGL1, VARS1, VASN, VAT1, VAV2, VDR, VEGFB, VGLL4, VMAC, VOPP1, VPS18, VPS26C, WAS, WBP4, WDFY2, WDR45, WDR83, WEE1, WNT7B, WSB1, WWC1, WWP2, XBP1, XPA, XPO1, XRCC3, XTBD1, YWHAG, YWHAQ, YWHAZ, YY1, ZBED5, ZBTB1, ZBTB10, ZBTB2, ZBTB25, ZBTB37, ZBTB4, ZBTB7A, ZBTB7B, ZBTB9, ZC3H12A, ZC3H3, ZC3H4, ZDHHC14, ZDHHC22, ZDHHC7, ZFAND2A, ZFAND5, ZFAT, ZFHX3, ZFP1, ZFP36L1, ZFPM1, ZFYVE19, ZFYVE21, ZG16B, ZMIZ1, ZMYM2, ZMYND11, ZMYND8, ZNF12, ZNF143, ZNF169, ZNF185, ZNF205, ZNF213, ZNF282, ZNF362, ZNF398, ZNF425, ZNF444, ZNF496, ZNF518A, ZNF552, ZNF564, ZNF585B, ZNF587, ZNF589, ZNF592, ZNF597, ZNF598, ZNF623, ZNF629, ZNF689, ZNF703, ZNF706, ZNF707, ZNF709, ZNF710, ZNF740, ZNF750, ZNF768, ZNF784, ZNF785, ZNF786, ZNHIT1, ZNHIT2, ZNRF1, ZP3, ZSCAN10, ZSWIM7, ZZEF1
